Source: Rummagene, which extracts columns of genes from supplementary tables. Genes are given as human symbols even where the study used another organism, and not in the table's order.

Genes (8): MTCH2, ARHGAP39, SFT2D3, OR7A10, UNC80, NT5C3A, GSN, RAB15
Column: CAI2-3-e110.nxml-Table_3-Gene

Paper: PMC11212318
